Paper: PMC12853596
Source: Rummagene, which extracts columns of genes from supplementary tables. Genes are given as human symbols even where the study used another organism, and not in the table's order.

Column: 40360_2025_Article_1076.nxml-Table_1-Gene_name
Genes (10): NDUFA11, NDUFA12, NDUFA13, NDUFA8, NDUFB11, NDUFB7, NDUFB8, NDUFS5, NDUFS8, NDUFV1
